Paper: PMC5509141
Gene lists read by software from the paper's tables and supplementary files (Rummagene). Names were converted to human gene symbols, whatever the organism studied; row order is not kept.

Column: pone.0180046.s022.xlsx-S15_Table-Unnamed_2; pone.0180046.s027.xlsx-S20_Table-Unnamed_2; pone.0180046.s030.xlsx-S23_Table-Unnamed_2; pone.0180046.s028.xlsx-S15_Table-Unnamed_2; pone.0180046.s028.xlsx-S20_Table-Unnamed_2; and 1 more
Caption: Temporal sensitivity of significant gene-based tests in ARIC participants with exome sequence.(XLSX)  Click here for additional data file
Genes (5): ITPRIP, NCOA1, NT5C3B, PLIN2, TSPAN18

Column: pone.0180046.s023.xlsx-S16_Table-S16_Table_Temporal_Sensitivity_of_Suggestive_Single-Variant_Results_in_ARIC_Participants_With_Exome_Sequence; pone.0180046.s012.xlsx-S5_Table-Unnamed_1; pone.0180046.s028.xlsx-S5_Table-Unnamed_1; pone.0180046.s028.xlsx-S16_Table-S16_Table_Temporal_Sensitivity_of_Suggestive_Single-Variant_Results_in_ARIC_Participants_With_Exome_Sequence
Caption: Temporal sensitivity of suggestive single-variant results in ARIC participants with exome sequence.(XLSX)  Click here for additional data file
Genes (8): ADGRF5, CACNA2D4, ECHS1, FUT9, PDZD8, PPP5C, RRP12, SMAP1

Column: pone.0180046.s019.xlsx-S12_Table-Unnamed_1; pone.0180046.s025.xlsx-S18_Table-Unnamed_1; pone.0180046.s028.xlsx-S12_Table-Unnamed_1; pone.0180046.s028.xlsx-S18_Table-Unnamed_1
Caption: p ≤ 5.98x10-5 associated with amyloids through the T5 or SKAT tests (S11 and **S12**)  Suggestive SKAT associations (P-value < 5.98x10-5 and cumulative minor allele frequencies ≥0.5% in the suggestive analysis group) using ARIC participants with exome sequence.(XLSX)  Click here for additional data file
Genes (10): ABL2, ATP2A1, CSHL1, DSG4, MED25, NIPAL2, NUDT7, TARS3, TRUB2, TSPAN18

Column: pone.0180046.s024.xlsx-S17_Table-Unnamed_1; pone.0180046.s028.xlsx-S11_Table-Unnamed_1; pone.0180046.s028.xlsx-S17_Table-Unnamed_1; pone.0180046.s018.xlsx-S11_Table-Unnamed_1
Caption: Temporal sensitivity of suggestive T5 tests in ARIC participants with exome sequence.(XLSX)  Click here for additional data file
Genes (8): ABL2, CCDC102B, FGF23, FLNB, GALNT13, LMF2, SNAPC1, TMEM202
